Gene lists read by software from the paper's tables and supplementary files (Rummagene). Names were converted to human gene symbols, whatever the organism studied; row order is not kept.

Genes (9): ARID1A ARID1B SMARCA2 SMARCA4 SMARCB1 SMARCC1 SMARCC2 SMARCE1 SS18L1
Column: fnbeh-09-00100.nxml--Gene
Caption: NRCs, particularly SWI/SNF, are well conserved throughout mammalian and human cells (Table **1**)  BAF subunit coding genes implicated in neurological disordersARID1AARID1BSMARCA2SMARCA4SMARCB1SMARCC1SMARCC2SMARCE1CREST

Paper: PMC4407585
